Paper: PMC13594513
Source: Rummagene, which extracts columns of genes from supplementary tables. Genes are given as human symbols even where the study used another organism, and not in the table's order.

Column: v1.xml-Table_1-Target
Genes (8): CCN2 GDF15 GTSE1 IL11 LGALS3 MECP2 RUNX1 ZNF416
